Paper: PMC5495034
Gene lists read by software from the paper's tables and supplementary files (Rummagene). Names were converted to human gene symbols, whatever the organism studied; row order is not kept.

Column: supp_mcs.a001677_Supplemental_Table_6.xlsx-Sheet1-Unnamed_1
Caption: Supplemental Material
Genes (40): CEBPZ PIK3C2G TCF3 HMGCR ZNF384 PLPPR4 CCDC14 THRAP3 KCNG2 DGKZ SLC15A1 NFRKB GRK3 NEURL2 FXR1 ADD3 CPXM2 SYBU NOTCH3 WDR37 DUSP26 IQGAP1 HCFC1 ITPR2 TRPM6 XXYLT1 PCDHGB4 FBP2 ESRP1 ADAM17 TP53 RTN4 ROCK1 DBNL AGAP1 CNTN3 IL17RD METTL4 KLHL28 GABRA5

Column: MeibnerMCS001677.nxml--Gene
Caption: (log2 FC > 1) revealed a candidate list of 60 compounds across 16 genes (**Table 4**)  Overexpressed breast cancer relevant genes associated with clinical compoundsRAD51TOP2AAURKBAURKACHEK1CHEK2NOTCH1PARP1PIK3R2RRM1SYKCDK4AKT1MAP2K1ALKERBB3
Genes (25): CCDC14 TCF3 HMGCR NFRKB TP53 IL17RD IQGAP1 ADD3 RTN4 SYBU THRAP3 HCFC1 ADAM17 SLC15A1 NOTCH3 ROCK1 GABRA5 TRPM6 PCDHGB4 PIK3C2G XXYLT1 ZNF384 DGKZ ITPR2 FXR1

Column: MeibnerMCS001677.nxml--Symbol
Genes (16): ERBB3 RRM1 AKT1 ALK PARP1 CHEK2 AURKA CDK4 PIK3R2 NOTCH1 SYK CHEK1 RAD51 AURKB TOP2A MAP2K1

Column: supp_mcs.a001677_Supplemental_Tables_1_3-5.docx-0-Gene
Caption: Supplemental Material
Genes (21): PCDHGB4 WDR37 PIK3C2G IL17RD AGAP1 FBP2 HMGCR PLPPR4 ROCK1 CEBPZ KCNG2 CPXM2 KLHL28 METTL4 FXR1 IQGAP1 DUSP26 DBNL SLC15A1 GRK3 CNTN3

Column: supp_mcs.a001677_Supplemental_Tables_1_3-5.docx-1-Up-regulated_in_patient_s_tumor
Caption: Supplemental Material
Genes (10): ACTL8 EMC6 HYI NKX2-2 PNLIP KCNQ2 REG1A CELA3A CELA3B MIF

Column: supp_mcs.a001677_Supplemental_Tables_1_3-5.docx-1-Down-regulated_in_patient_s_tumor
Caption: Supplemental Material
Genes (7): USP17L7 SPDYE6 ANKRD30A SPDYE1 SCN2A USP17L2 MYH4

Column: supp_mcs.a001677_Supplemental_Tables_1_3-5.docx-2-Up-regulated_in_patient_s_tumor
Caption: Supplemental Material
Genes (10): HOXB13 CCNE1 RAD51 UHRF1 FXYD3 TYMS KLK6 TOP2A PTTG1 BIRC5

Column: supp_mcs.a001677_Supplemental_Tables_1_3-5.docx-2-Down-regulated_in_patient_s_tumor
Caption: Supplemental Material
Genes (10): CYP3A4 TFF1 NRG1 PGR ANKRD30A CYP17A1 GSTM1 VEGFD TP63 NEK10
